Paper: PMC8484909
Source: Rummagene, which extracts columns of genes from supplementary tables. Genes are given as human symbols even where the study used another organism, and not in the table's order.

Column: Data_Sheet_2.xlsx-Supplementary_Table2-Table_S2_TF_expression_median_TPM_for_each_stage
Caption: PG (n = 73), and BI (n = 123) embryos (Leng et al., 2019; **Supplementary Table 1**)  Click here for additional data file
Genes (387): ZNF431 NCOR1 ZNF426 ZNF557 ZNF723 ZKSCAN2 ZNF552 ZBTB17 JARID2 E2F1 ZNF555 ZNF626 ZNF845 IRF1 CREB1 ZNF267 TTF1 NFE2L2 ZNF189 FOXJ3 THAP12 ZNF773 ZNF324 ZNF318 ZNF22 ZNF207 PAXBP1 ZNF706 MSX2 MTA2 ZNF571 PKNOX1 NFKB2 ZNF736 HEY2 SMAD5 ELF1 TGIF2 CIZ1 ZNF225 ZNF250 ZNF526 CAMTA1 YBX1 PIAS4 PHB1 ZNF148 LCORL ZNF641 MLLT10 ZNF18 ZNF600 CEBPZ ZNF296 ZNF419 ZNF548 MYNN SMARCE1 PRDM4 ZNF304 THAP6 PBRM1 ZNF266 GATAD2B ZNF761 ZNF764 ZNF543 GPBP1L1 ZNF776 KLF11 DNAJC2 ZBTB43 ZNF550 ZBTB2 AFF1 NCOA1 TULP3 ZNF121 ZNF502 TET2 HMGB3 ZNF141 ZNF490 ZNF586 TSC22D2 ZBTB10 THAP7 RCOR1 DLX6 SMARCC1 ZNF532 GTF3A ZNF559 ZNF281 UBTF ZNF84 ZNF140 RLF ZBTB6 ZFP62 SETDB2 ARID4B SALL4 HIVEP1 GABPB1 RBCK1 ZNF732 ZNF44 ZSCAN29 ZNF17 ZNF584 ZNF652 TULP4 ZNF549 ZNF134 SOX15 LYAR ZNF525 ZNF737 ZNF677 GATAD2A ZNF852 MAF1 RREB1 ZNF808 YEATS4 ARID3B ZNF92 ZZZ3 ZBTB33 ZNF547 PIAS1 HIC2 ADNP2 ZBED4 ZNF227 ZNF93 ADNP OSR2 ATF6 EGR1 ZNF506 ZNF680 TMF1 LRRFIP1 ZNF823 ZFP82 GABPA ZNF251 ZNF813 ZSCAN9 CSRNP2 TERF1 ZNF232 ZNF107 STAT3 NR6A1 KLF5 HMG20B ZNF473 ELK4 KMT2C ZNF257 REST TERF2 ZNF534 ELK3 PHTF1 THAP4 SOX13 ZNF343 ZNF43 ARID4A LCOR NFYC GMEB2 LHX2 ATF1 CCDC88A EPAS1 ZBTB14 ZNF721 ZNF581 HMGB2 FOS ZNF765 ZIK1 THAP9 HMGXB4 MAEL DMRTB1 ZNF518A ZNF654 ZNF256 KHSRP ZNF816 ZNF689 SSRP1 ZNF83 SFPQ ZNF875 ZNF778 ATF2 ZNF682 MIDEAS PREB CNBP DMTF1 LIN28A ZNF136 ZNF28 ZNF623 ZKSCAN5 RBPJ CENPA ATMIN ZNF850 NR1H2 PPARD HMGA1 SP2 ZNF574 MTA3 WDHD1 ZNF606 ZNF350 CLOCK ZNF300 ARID2 TSC22D1 ZNF512 CEBPG ZNF398 ZNF142 ZNF302 DNAJC1 GON4L ZNF829 TFAM SATB2 ZNF589 ZNF560 ZNF416 LRRFIP2 MAX ZNF101 NSD2 ZNF143 ZNF184 NFYB CBFB ZNF202 CENPS ZNF292 ZNF329 BCLAF1 ZNF766 MTF1 ZNF566 POU5F1 MYBL2 NFX1 ZNF132 MBD4 ZNF138 ZNF529 BACH1 ZNF569 MEF2A DPRX ZNF530 ZNF814 RELA PIAS2 ZBTB21 MIER1 CSDE1 ZBTB11 ZNF561 MGA ZHX1 TFDP1 ATF4 ZNF16 RFX7 ELF2 ZNF260 TAX1BP1 ZNF195 ZNF160 MYSM1 SP3 SUB1 SMARCC2 ZNF595 ZBTB40 THAP1 ZSCAN21 ZNF397 ZNF226 HMBOX1 NR5A2 NFRKB ETV3 FOXK2 ZNF2 CDIP1 ZBTB24 HMGB1 ZNF394 ZNF211 ZNF280B ZSCAN22 ZNF90 RCOR3 FOXR1 RERE MLX OTX2 HIF1A TOX4 ZNF616 PLAGL2 ZNF215 ZNF880 FOXO1 GABPB2 ZNF518B ZNF24 SP1 TFB1M ZNF770 VEZF1 ZNF200 IKZF5 ZNF528 BAZ2A ZSCAN2 ARID1A TCF3 MIS18BP1 ZNF597 ZNF217 FOXO3 TADA2A TEAD4 ZNF573 POU2F1 GPBP1 ZNF236 ZNF468 ZFP3 HMG20A ZNF277 DEAF1 ZKSCAN4 ZNF407 HMGXB3 ZNF507 ZNF229 ZBTB5 CDC5L NFYA ZNF805 AFF4 CTCF ZBTB39 ZNF354A AHCTF1 ZNF436 ZNF146 ZNF684 ZNF562 MIER3 HBP1 PRDM2 BLZF1 GMEB1 SON SETDB1 ELK1 ZNF85 ARNT SMAD2 NR2C1 THYN1 ZBTB35

Column: Data_Sheet_2.xlsx-Supplementary_Table4-Unnamed_2
Caption: PG (n = 73), and BI (n = 123) embryos (Leng et al., 2019; **Supplementary Table 1**)  Click here for additional data file
Genes (42): ZNF22 ZNF473 ZBTB21 CENPA ELK3 ZNF121 DMRTB1 ZNF304 DPRX ZNF557 ZNF776 ZBTB40 ZNF616 ADNP NSD2 LIN28A FOS HMGB3 ZNF143 ZIK1 ARID4B SOX15 ZFP3 SOX13 ELK4 ZNF215 ZNF518B TFB1M ZNF211 SETDB2 EGR1 ZNF623 ZNF28 MSX2 ZNF816 ZNF680 SSRP1 ZNF532 ZBTB33 JARID2 HMGA1 ZBTB24

Column: fcell-09-709498.nxml--Symbol
Caption: the main regulatory network in BI, AG, and PG embryos, respectively (Figure 4 and **Table 1**)  Detailed information of detected hub TFsZNF480ZNF581PHBPOU5F1HNF4AIRF3MBD3KLF4ZNF534GTF3AZNF771TEAD4LIN28AGATA6MYCLBATF3ZFP42
Genes (17): ZFP42 IRF3 ZNF581 KLF4 MYCL BATF3 GTF3A PHB1 ZNF771 MBD3 HNF4A GATA6 TEAD4 LIN28A ZNF534 ZNF480 POU5F1
